Paper: PMC12420348
Source: Rummagene, which extracts columns of genes from supplementary tables. Genes are given as human symbols even where the study used another organism, and not in the table's order.

Column: MOL2-19-2700-s001.pdf-0-gene_symbol_HGNC
Genes (8): ADCY3, CXCL12, FAM3A, PDPK1, PLCB1, SOX12, TNIP2, USF2
